Source: Rummagene, which extracts columns of genes from supplementary tables. Genes are given as human symbols even where the study used another organism, and not in the table's order.

Genes (5): DPYD CYP2C19 TPMT CYP2C9 NUDT15
Column: CPT-119-89-s001.docx-7-Gene_s; CPT-119-89-s001.docx-8-Gene_s

Paper: PMC12746521
